Gene lists read by software from the paper's tables and supplementary files (Rummagene). Names were converted to human gene symbols, whatever the organism studied; row order is not kept.

Genes (162): G3BP2, ANXA11, STAT3, LAT, MATR3, KEAP1, BLNK, HNRNPH1, ERC1, FXR1, PLRG1, CPEB2, RAD23B, TIAL1, YTHDF3, U2AF2, SUMO3, POLR1B, SPOP, PCM1, TNIP2, HSPA8, SRRM2, GLE1, PRC1, SFPQ, WASL, USH1C, DDX3X, AZI2, ATR, WAS, RBM14, RBM20, DCP1A, PSPC1, SRSF2, MAP3K15, CBX2, HSPB2, TRIP11, HDAC6, MX1, USH1G, PCNT, RUNX2, SNRNP70, P4HB, PRNP, HNRNPA3, CAPRIN1, USP10, DDX5, BRD4, HOXA13, DCHS1, MYO7B, TJP2, HSF1, HNRNPA0, TBK1, CSTF2T, SURF6, LGALS3, BASP1, EWSR1, DDX6, TJP3, HSPB3, TBP, EP300, TFEB, GOLGA2, NBR1, SUCO, PSMB2, TREX1, NPM1, LMNA, GNL2, PTPN11, TEAD4, CIRBP, HSPA5, NELFA, SUV39H1, MORC3, SRSF1, DAZAP1, NUFIP2, SMAD3, RBM3, ZFP36L1, APC, INCENP, LEMD2, C9orf72, GATA3, POLR1D, DNAJB1, GCC2, CAV1, NELFE, HNRNPA1L2, DLGAP1, TARDBP, STIL, HOXD13, CCNT1, G3BP1, YTHDF1, SF3B1, SIM2, USP42, TRIM28, HSPA1L, UBQLN1, ZNF207, FUS, PTBP1, SRRM1, CPEB3, TEAD1, NUP153, HNRNPAB, SH3KBP1, DACT1, HNRNPH2, ANKRD52, UBQLN2, MED16, BRD3, TAF15, DHX9, HSPA6, MYO7A, CSTF2, TERF1, MAP1LC3B, TIA1, NONO, STING1, RBFOX1, UBE3A, YTHDF2, HSPA1A, NUCLEOLIN, DAXX, TBKBP1, UBQLN4, FLG, MDC1, YAP1, DYRK3, PTPN23, TNRC6B, NCOA3, GCC1, PABPC1, UBAP2L, FMR1, AKAP8
Column: 13059_2025_3787_MOESM1_ESM.xlsx-Table_S4-Unnamed_1

Genes (720): STAT6, ALK, CASP8, RAD17, TCF7L2, ASXL2, CSMD3, JAK3, CHD2, ZNRF3, CPEB3, FHIT, BMPR1A, LYN, NCOA1, LPP, VTI1A, TFRC, IKZF1, PDGFRB, SUFU, EPHA7, CEP89, PRPF40B, SIX1, SETBP1, VAV1, HERPUD1, ERCC3, PTPN11, ZNF479, FGFR4, GMPS, BMP5, PHOX2B, CDK4, PHF6, COL2A1, MYB, AFDN, CBFA2T3, PTPRD, TET2, ZNF521, MAP2K2, KDR, AFF3, PLCG1, APC, B2M, RHOH, APOBEC3B, MGMT, CUL3, PPM1D, YWHAE, CCND3, XPC, CCND2, NR4A3, NFE2L2, EP300, ATRX, KCNJ5, PRKAR1A, ERC1, PDE4DIP, MLLT6, ISX, BCL10, DDX6, DNMT3A, CTNNB1, ERG, PPFIBP1, PBRM1, SIRPA, TP53, BTG2, LRP1B, IRS4, SMARCA4, FBLN2, CD209, CLTCL1, EIF4A2, USP8, TBL1XR1, QKI, DCAF12L2, BRCA1, EZR, TRIM24, JUN, DDX3X, KAT6A, FOXR1, SDHD, NAB2, PTPRC, EPHA3, CDH17, MSH6, SFRP4, THRAP3, NBEA, PREX2, CREBBP, ZNF384, VHL, CNBD1, LZTR1, NCOR1, SEPTIN6, ACVR2A, CREB3L1, PTPN13, CBLC, ACSL6, TFE3, RUNX1, SMAD2, DNM2, HRAS, ZFHX3, NFATC2, S100A7, ETV1, BIRC3, SF3B1, RBM10, TNC, MSH2, CDH11, NFKB2, MAP3K13, REL, H3C2, COX6C, MED12, BAP1, SLC45A3, CARD11, BRCA2, CCNE1, SNX29, DNAJB1, CCNB1IP1, LHFPL6, AXIN1, ERCC4, KDM5A, CNTRL, ATM, SDHB, PAX3, ATF1, EIF3E, BCL9L, BCR, BTK, CRLF2, RECQL4, BCLAF1, LCP1, IDH2, FANCF, SPEN, RPL5, POLG, STAG1, NIN, ZNF429, SRSF2, HOXD13, DDIT3, NFKBIE, ATIC, ELF4, TOP1, ELF3, SDC4, ELK4, HIF1A, KDM5C, IKBKB, FEV, ETNK1, LSM14A, NDRG1, BUB1B, BCL6, NTRK3, BRD4, MNX1, RNF43, KDSR, PIK3CA, BARD1, TNFRSF14, SRGAP3, CEP43, RAD21, NCKIPSD, SDHAF2, EWSR1, BCL11B, PCBP1, LIFR, IGF2BP2, WNK2, IKZF3, BCL2, POLE, CAMTA1, STIL, TCF12, ACVR1, FOXP1, MITF, FAT3, CHEK2, MET, FCRL4, TCL1A, WT1, NUTM2D, JAK2, PALB2, CD79A, RALGDS, GNA11, USP9X, FLI1, LATS2, MYD88, SMARCD1, SMARCE1, CD274, TET1, ATR, TFEB, TRRAP, HMGA1, CTNND1, RAP1GDS1, POT1, ZMYM2, ECT2L, WRN, MECOM, MYH11, KRAS, ZEB1, RMI2, PTPRK, USP6, PER1, TPM4, FANCG, NCOA2, DAXX, SS18L1, CHD4, PRDM2, TMPRSS2, RSPO3, NRG1, POU2AF1, MLLT11, MLLT3, FCGR2B, CDKN1A, STAT3, ARAF, EPS15, ELN, ASXL1, LYL1, FGFR1, SH2B3, PIM1, SDHC, BRIP1, TEC, SMC1A, HNRNPA2B1, TMSB4X, MACC1, RAD51B, RFWD3, PAX8, RUNX1T1, AR, H3-3A, DDX10, SFPQ, HOOK3, DGCR8, HIP1, CALR, ARID1B, TFG, ARID2, HOXD11, PMS2, IL21R, NRAS, DCTN1, ZBTB16, TSC1, NSD1, CCR7, HNF1A, GOLGA5, ERBB3, CRTC3, SYK, TNFAIP3, TGFBR2, ITK, KMT2C, KIAA1549, COL3A1, TSC2, DDB2, HMGA2, ABL2, MAFB, ESR1, PTK6, NCOA4, SS18, TLX1, BAZ1A, DCC, FAM47C, MDM2, MDM4, XPO1, PTPN6, CTCF, BRAF, EXT1, PDCD1LG2, MYC, RAC1, BAX, NUTM1, IL7R, CREB3L2, NKX2-1, KDM6A, UBR5, NFIB, NOTCH1, LEF1, PWWP2A, NACA, FAT4, ETV4, PSIP1, CTNND2, CDKN1B, PTCH1, MTCP1, BCL7A, SSX1, BRD3, AKT3, PPARG, MUTYH, ATP2B3, CBFB, CYP2C8, PDGFRA, KLF6, MUC4, GNAS, PMS1, PLAG1, CASP9, FOXO4, KEAP1, CCND1, ETV5, NONO, FBXW7, NCOR2, KLK2, DICER1, PAX5, BIRC6, SOX21, FOXL2, TRD, ERCC2, CBLB, FNBP1, EIF1AX, PIERCE2, MAML2, ZRSR2, CSF1R, ITGAV, FOXO3, ASPSCR1, CYSLTR2, FH, SOCS1, CDC73, FIP1L1, RPN1, PAX7, GPHN, NTRK1, PRKCB, ARHGAP5, KLF4, CRTC1, HSP90AA1, DROSHA, STRN, PICALM, MAP3K1, MPL, SMARCB1, TAL2, SRC, SOX2, TPM3, XPA, FANCC, LCK, AFF4, MUC16, EZH2, RET, STAG2, RGS7, TNFRSF17, MAP2K4, SND1, SMAD4, ACKR3, WWTR1, RGPD3, NSD3, EML4, ARHGEF10L, PRDM16, FLCN, NTHL1, AKT2, AMER1, GRIN2A, MTOR, NF2, SPECC1, CLP1, N4BP2, TFPT, TMEM127, MSN, FGFR2, GATA1, SMAD3, FANCE, EPAS1, POLD1, CDH1, FANCA, DEK, NOTCH2, CHCHD7, P2RY8, MYCN, CD28, PPP6C, IL2, CTNNA2, ATP1A1, ARHGEF12, IRF4, IL6ST, CNBP, CUX1, CIC, TRIM27, LMO1, ERBB4, MSI2, PTPRB, OLIG2, CDH10, TRIP11, LATS1, SMO, HEY1, GLI1, KAT7, FSTL3, TERT, NUTM2B, TLX3, SDHA, BLM, TSHR, CSF3R, CXCR4, FUBP1, BCL3, NF1, ACSL3, GOPC, RPL10, KNL1, ZMYM3, FLNA, KIT, HSP90AB1, TRIM33, HLA-A, CCR4, EBF1, TAL1, FAM131B, SGK1, MLH1, TPR, CDKN2A, NPM1, STAT5B, ALDH2, WAS, TRAF7, CLTC, ZCCHC8, FOXO1, CNOT3, STK11, JAZF1, NUMA1, PIK3CB, PPP2R1A, PCM1, FUS, RB1, SSX4, PABPC1, HOXC11, ANK1, FKBP9, H4C9, FANCD2, CREB1, BTG1, DDX5, CANT1, MAPK1, SH3GL1, BCL9, BCL2L12, LEPROTL1, TCEA1, GNAQ, AKT1, MAX, MUC1, ARHGEF10, PRCC, GAS7, JAK1, FEN1, CACNA1D, GRM3, CCDC6, SALL4, FGFR3, PRF1, WDCP, FBXO11, RABEP1, FES, MAP2K1, ERBB2, HOXC13, MLLT1, SRSF3, MLF1, MYH9, SLC34A2, MYO5A, IDH1, MYCL, EED, RHOA, CRNKL1, MALT1, ABI1, CBL, FAT1, FAM135B, HOXA9, PDGFB, LARP4B, PATZ1, ARID1A, TENT5C, WIF1, CHST11, FAS, A1CF, LMNA, CD74, COL1A1, SETD1B, TAF15, FOXA1, SHTN1, OMD, TBX3, PTEN, RSPO2, BCORL1, RAF1, GATA3, CNTNAP2, SKI, LASP1, SPOP, NUP98, KTN1, KIF5B, EXT2, MRTFA, H3-3B, MN1, BCL11A, SUZ12, MEN1, CCNC, ERCC5, CASP3, CD79B, CLIP1, SIX2, KNSTRN, BCOR, AKAP9, LRIG3, RPL22, PRDM1, EGFR, POLQ, CDK12, HOXA13, NSD2, MYOD1, FLT4, CEBPA, POU5F1, SET, NUP214, MAF, NT5C2, LMO2, U2AF1, CHIC2, NBN, PIK3R1, PAFAH1B2, RARA, SETD2, SETDB1, ROBO2, PRKACA, FLT3, ID3, ARNT, RNF213, PTPRT, KAT6B, GPC5, SEPTIN9, KMT2A, ROS1, KMT2D, HOXA11, PML, CYLD, AFF1, SBDS, RBM15, ZNF331, CARS1, SEPTIN5, HLF, AXIN2, ABL1, CDKN2C, ELL, ARHGAP26, RANBP2, USP44, CIITA, MB21D2, MLLT10, PBX1, ETV6, TP63, CDK6, SSX2, ARHGAP35, CDX2, PRRX1, TCF3, GPC3, GATA2, DDR2
Column: 13059_2025_3787_MOESM1_ESM.xlsx-Table_S6-Table_S6_List_of_COSMIC_Census_cancer_drivers_with_annotations

Genes (149): MYH9, TAF15, GAS7, HOXD13, ELK4, BRD3, CLTC, PML, NCOA1, EZR, PAX5, PTPRK, CREB1, VAV1, HOXC11, PDGFRB, PAX8, FUS, ALDH2, ABI1, RET, BRAF, RUNX1, FHIT, NTRK1, AKAP9, AFF4, HOXA11, PRKAR1A, ETV4, IL2, ARHGAP26, ROS1, CCNB1IP1, ETV1, CLTCL1, FOXO1, MALT1, LMNA, NCOA4, GOPC, CD274, FOXO4, CDX2, SS18L1, CRTC1, FOXO3, CBL, LRIG3, ITK, ELN, ERG, CAMTA1, ETV6, HLA-A, DNAJB1, BIRC3, HEY1, KTN1, HMGA2, BRD4, DDX5, HIP1, TP63, CNTRL, RAF1, PAX3, NRG1, SS18, KMT2A, NONO, ARNT, JAZF1, ALK, PDE4DIP, FIP1L1, RARA, JAK2, NSD1, S100A7, CBFA2T3, TCF7L2, MLF1, HOXC13, FGFR1, CBFB, KIF5B, COL1A1, SFPQ, PBX1, HOOK3, PPFIBP1, CIC, CREBBP, FOXP1, EWSR1, HOXA13, KAT6B, HOXD11, GPHN, DDIT3, ATF1, CD74, BIRC6, ELL, NUP98, AFF3, PCM1, ABL1, NUMA1, NUTM2B, HLF, ARHGEF12, ERC1, CLIP1, NIN, CRTC3, DDX10, ELF4, NUP214, BCOR, GMPS, DEK, QKI, MYO5A, HOXA9, NR4A3, PWWP2A, CREB3L2, FEV, AFF1, MYB, LYN, CIITA, CREB3L1, GOLGA5, SETBP1, BCR, ARID1A, ABL2, EPS15, ASPSCR1, STAT5B, EP300, NPM1, NAB2, EBF1, PRCC, KDM5A
Column: 13059_2025_3787_MOESM5_ESM.xlsx-Table_S13-Table_S13_List_of_collected_OFPs_with_boundaries_and_annotations

Genes (170): LNP1, SSX2, ZMYM2, ITPR2, NFIB, NUTM1, SQSTM1, RARA, EML4, SEPTIN11, ZNF521, ETV6, ESRP1, RUNX1, TCF3, PML, TRIM33, MALT1, PAX3, SLC45A3, MSN, PDS5A, MLLT3, TRIM27, NR4A3, RAD51B, NPM1, LSM14A, CEP89, MAST2, ABI2, TPM4, NUP214, BRAF, HMGA2, ETV4, NUP98, ZNF384, ZFYVE19, TP53, TBL1XR1, FRYL, ASXL2, VAV1, MLLT10, MKRN1, HERPUD1, KANSL1, KIF5B, FCHSD1, PDGFRB, PHF23, CARS1, SORBS2, FAM131B, TMPRSS2, SND1, PAX7, SEPTIN9, PCM1, KLC1, BTBD18, PHF1, MAML2, RNF130, PAX5, AGTRAP, SH3GL1, PATZ1, YY1, KMT2A, CT45A2, RET, MSI2, HNRNPA2B1, NDRG1, MLLT6, MLLT11, FGFR1OP2, SDC4, SEC31A, SEPTIN5, CIITA, MN1, SRGAP3, NFATC2, ALK, LPP, KAT6A, ERG, PDGFRA, RANBP2, MYO1F, SET, GNAI1, THAP4, VCL, SYK, NRG1, WWTR1, ROS1, FUS, TOP1, TFE3, BCR, ATIC, SUZ12, YWHAE, TPR, DAB2IP, PICALM, SP3, RBM15, SLC34A2, FGFR1, MLLT1, NFATC1, SARNP, ZCCHC8, SMARCA5, PDGFB, PPFIBP1, CENPK, MYB, LASP1, RSPO3, CBFA2T2, STRN, TCF12, POU5F1, NCOA2, ACTN4, SEPTIN6, TP53BP1, DCTN1, BIRC2, FEV, STAT6, MAPRE1, FOXO4, TFG, PPARG, NTRK1, TTL, CLTC, ZNF444, TET1, TPM3, CLCN6, RUNX1T1, NCKIPSD, EWSR1, PRKACA, FLI1, GLIS2, RABEP1, FGFR3, KLK2, MYH11, SSX1, JAK2, RAP1GDS1, WT1, NCOR1, PBX1, HIP1, NTRK3, VTI1A, TOP3A, KIAA1549
Column: 13059_2025_3787_MOESM5_ESM.xlsx-Table_S13-Unnamed_1

Genes (21): DNAJB1, NONO, PRKAR1A, PML, ELN, TAF15, MLLT3, BRD4, SFPQ, FUS, ERC1, NPM1, WWTR1, NUP98, HNRNPA2B1, TP53BP1, SQSTM1, MLLT1, RARA, EBF1, EWSR1
Column: 13059_2025_3787_MOESM5_ESM.xlsx-Table_S23-Unnamed_1

Paper: PMC12492527
